Paper: PMC4986197
Source: Rummagene, which extracts columns of genes from supplementary tables. Genes are given as human symbols even where the study used another organism, and not in the table's order.

Column: 12864_2016_2942_MOESM8_ESM.txt--SLC
Genes (48): GRB7 SDHA EED CCL5 EIF4G3 CRYGC ZCCHC9 ZNF500 NUP43 FBXL6 SNX9 ZDHHC2 PIK3R5 JRKL IFT52 DOK2 USP48 UBE4B SCAMP1 STK3 HES7 TRPC4AP APOL6 SF3A2 PIKFYVE TIGD5 ZNF527 MAP3K19 ADCK5 TOP2A HPS4 MTRR DHRS4 VPS33B LOXL2 PIWIL2 ZNF345 CCL4 SAMD9L IL6 USP9X LAPTM4A YTHDF3 SLA XRCC4 RAB28 APOB SPINK1

Column: 12864_2016_2942_MOESM7_ESM.txt--SO
Genes (30): USH2A LONP1 CAMK2D SLC12A3 CDCA8 ZNF707 CAAP1 ASS1 SOSTDC1 TCEA1 MUC16 APOB FAM120B ZNF20 RYR1 FARSA RB1 ODAD2 RRM1 CSNK1E COL11A1 MT1M PPP2R2A HYDIN MFNG APOBEC3H GPAA1 SCAMP1 GALR3 DRC7

Column: 12864_2016_2942_MOESM6_ESM.txt--G
Genes (445): KHDRBS3 GRIN3B PEX5L NUDT18 KSR1 WDR18 GAMT CCL1 TBC1D3 UBB GPR179 PIGW DEFB4A CCL23 TNFRSF10B FAM135B CSNK1G2 ZPBP2 MFN1 DNAH11 ABHD17A PDLIM2 REEP6 MUC17 APC AZU1 GPX4 ACACA S1PR4 BORCS6 HSPG2 PIP4K2B TBC1D3B ZFAT NFIC NDUFS7 OCA2 SLC25A37 MYH8 GNB4 TMPRSS9 DEFB4B EFR3A TLE2 MATK FBXO7 TNFRSF10C ARHGEF15 SIRT6 DST CCL21 SCAMP4 RPS15 CACTIN GAS7 NAT1 SP100 LYZL6 MLLT6 TIMM13 BRCA2 TMEM107 MYC MFSD12 AP3D1 PHYHIP LMNB2 GUCY2D MFSD6L DHRS11 PPP1R1B ADAMTSL5 PCM1 VAV3 HMG20B SHC2 NAALADL2 KRABD2 GZMM ZNF555 SLFN11 MEX3D DPP9 SPATA16 PPP3CC SPMAP2 AURKB BANP SLC35G3 RASL10B STX8 ATP6V1B2 LZTS1 SF3A2 STAC2 PTBP1 SAMD7 LHX1 PLXDC1 GSDMA R3HCC1 ZNF57 FBXL20 MYH2 GLP2R ZSWIM7 PER1 ARHGAP23 ANKRD35 CISD3 CCL4 SPAG11B DEFB103B SERPINI2 CCL28 PGAP3 CCL3L1 RCVRN FGF17 LRRC3C CACNB1 FHIP2B MYDGF PTPRZ1 PEBP4 PEAK3 FAT3 HMCN1 SEMA6B DEFB103A CCL15 MIDN PNMT TBC1D26 AATF LRP2 FLG2 TJP3 LGALS9 RB1CC1 TMEM71 TNFSF10 ZBTB7A RAX2 PIAS4 ARHGAP45 NLGN1 DIRAS1 DAZAP1 THRA CCL3L3 CFD SRCIN1 SHD AP2B1 KCNMB2 GJD3 RNF126 GSDMB PLIN4 PLIN3 SPAG11A USP43 SLC39A14 TBC1D3F UQCR11 GNA15 LSM7 NCLN ZFHX4 SYNRG KCNQ5 MISP RPL23 FGF22 MYH1 PIK3CA DUSP14 SPMAP1 GHSR RYR2 AMH ASAH1 CCL8 GAS2L2 MDN1 KMT2A RPL19 ASAP1 TMEM259 EBF2 CBARP CASC3 R3HDM4 FNDC8 CIRBP C19orf25 DNAH8 TRPA1 APC2 TPGS1 EFNA2 TBL1XR1 HR ZNF469 ADAMTS16 SAMD9L ZC3H18 TP53 CTC1 MYH10 ENTPD4 CSF3 PCSK4 JSRP1 ERBB2 KCNMB3 RARA SERPINI1 SH2D4A SLC18A1 DNAAF11 TADA2A ELANE ATP5F1D MRPL47 TBXT ZBBX MUC16 DNAJC19 LIG3 HCN2 CCL4L2 ADAT3 ACTL6A RANGRF MAP2K2 PIP5K1C MSR1 TICAM1 TTN PLK5 C17orf78 GGNBP2 APBA3 WDR49 SLC39A3 MRPL45 GNA11 CHMP7 TTC14 ZFPM1 EBI3 GADD45B LPL PIWIL2 CELF5 SPPL2B SLFN14 CSMD3 HUWE1 ST3GAL1 CDC34 HEATR9 SLC25A35 FAM174C RAPGEFL1 STAB2 CSGALNACT1 TNFRSF10D BLTP1 ZNF830 SGTA SPDYE4 MIEN1 MAP3K19 ACTRT3 CFAP52 MYH13 HES7 UNC45B DDX52 WIPF2 NF1 DMTN PALM MED1 CCL3 MBD3 SH3GL1 ATP8B3 RAD51D EGR3 SYNE1 MED16 ECT2 NMRK2 TIPE1 TAF15 NTN1 PDCD10 SLFN13 C2CD4C VAMP2 HHLA1 MT-ND5 FZR1 NDEL1 TBC1D3H NEB TAFA5 CCL14 ARID3A FSD1 ZNF77 JPH3 FXR1 LASP1 RPL26 TEKTIP1 ANKRD24 PFAS TMIGD2 PKHD1L1 CHAF1A TCAP ZMAT3 ZNHIT3 FEM1A ZNF556 TH TRRAP CNN2 MKNK2 CCL11 PLPPR3 GIPC3 SYNE2 RNF222 MRPL54 CCN4 MYNN CCL13 BSG CWC25 BRCA1 PCGF2 FSTL3 ZNF554 BTBD2 ZFR2 ZCCHC14 LRRC34 KISS1R SLFN12 GRB7 USP13 TNFRSF10A REEP4 KLF16 SLFN5 PLEKHJ1 MIER2 DNAH3 MYH4 NR1D1 INTS10 CCDC42 EPOP MRM1 CCL7 YJU2 NPM2 CCT6B DMD ADCY8 STK11 PSMB3 CDC6 LRRIQ4 NLE1 PGBDF ABCA7 CCL18 HS3ST3A1 PEX12 CCL4L1 SLFN12L TBXA2R FGL1 NDRG1 PRSS57 TMEM132E PIK3R5 PRTN3 CCL2 RFFL DAPK3 STAP2 ATCAY HNF1B NCEH1 ARL5C AHCTF1 KCNQ3 TCF3 TLE5 ZNF639 KLHDC4 WSB1 EEF2 CCL5 SLA CREB3L3 SCN8A CDK12 GSDMC MPND UBXN6 PSMD3 SMIM24 MED24 MSL1 HDGFL2 XPNPEP3 NDUFB5 DHRS7C IKZF3 TG TLE6 LRG1 MMP28 CCDC39 PIK3R6 CCL16 PLIN5 LRRC31 PLPP2 STARD3 GNG7 MADCAM1 PHF20L1 TBC1D3G RDM1 TBC1D3C
